Source: Rummagene, which extracts columns of genes from supplementary tables. Genes are given as human symbols even where the study used another organism, and not in the table's order.

Genes (153): ADAM29, ADAMTS18, ADGRB3, AJUBA, AKT1, AKT2, ALOX12B, ALOX15B, APOB, ARID1A, ARID2, ARL14EP, ATF1, AURKA, B2M, BCORL1, BRAF, BTBD2, CALR, CANX, CASP8, CCND1, CD274, CD40, CD80, CD86, CDH1, CDKN2A, COQ5, CR2, CREBBP, CSNK2B, CTCF, CUL3, CUX1, DHX36, DICER1, EGFR, EIF1, EMC2, EPHA2, ERAP1, ERAP2, ERBB2, ERBB3, ERBB4, EZH2, FAS, FAT1, FAT4, FBXW7, FES, FEZ2, FGFR1, FGFR2, FGFR3, FLG2, GNA11, GNAQ, GRHPR, GRIN2A, GRM3, HRAS, IL15RA, IL17RA, INO80B, IRF6, IRS4, KCNH5, KEAP1, KMT2A, KMT2C, KMT2D, KRAS, LAG3, LATS1, MAP2K1, MAP2K2, MET, MIS12, MITF, MTOR, MUC17, MYO1E, NDUFA5, NF1, NFE2L2, NFKBIE, NFKBIZ, NOS2, NOTCH1, NOTCH2, NOTCH3, NOTCH4, NRAS, NSD1, OSMR, PCED1B, PDCD1LG2, PIGR, PIK3CA, PIK3R2, PIP5K1A, PLCB1, POLR2H, PPP1R3A, PPP6C, PREX2, PSD4, PSMB10, PSMB8, PSMD9, PTCH1, PTEN, PTK6, PTPRT, RAC1, RB1, RBM10, RBX1, RPS23, SALL1, SALL4, SCN11A, SCN1A, SEPHS1, SETD2, SFRP4, SMAD4, SMO, SOX2, SPHKAP, STAG2, STAT5B, SUFU, TAP1, TAP2, TAPBP, TBX3, TELO2, TGFBR2, TLR3, TMEM41A, TNFRSF9, TP53, TP63, TRAF3IP2, TRIOBP, TRRAP, TSLIG3A, USE1, ZC3H12A, ZNF750
Column: 41598_2022_14240_MOESM2_ESM.xls-TS_geneset-gene
Caption: immune evasion, which are further referred to as “immune genes” (see “Methods” and Table **S1**)  Supplementary Information 2

Genes (119): ADAM29, ADAMTS18, ADGRB3, AJUBA, AKT2, ALOX12B, ALOX15B, APOB, ARID1A, ARID2, ARL14EP, AURKA, BCORL1, BTBD2, CALR, CANX, CCND1, CD274, CD80, CD86, CDH1, CDKN2A, COQ5, CR2, CREBBP, CSNK2B, CTCF, CUX1, DICER1, EGFR, EIF1, EPHA2, ERAP1, ERBB2, ERBB3, ERBB4, FAT1, FAT4, FBXW7, FES, FGFR1, FGFR2, FGFR3, FLG2, GNA11, GNAQ, GRIN2A, GRM3, HRAS, IL15RA, IL17RA, IRS4, KCNH5, KEAP1, KMT2A, KMT2C, KMT2D, LAG3, LATS1, MAP2K1, MAP2K2, MITF, MTOR, MUC17, MYO1E, NF1, NFKBIE, NOS2, NOTCH1, NOTCH2, NOTCH3, NOTCH4, NSD1, PCED1B, PDCD1LG2, PIK3CA, PIK3R2, PIP5K1A, PLCB1, POLR2H, PPP1R3A, PREX2, PSD4, PTCH1, PTEN, PTPRT, RAC1, RB1, RBM10, RPS23, SALL1, SALL4, SCN11A, SCN1A, SEPHS1, SETD2, SFRP4, SMAD4, SMO, SOX2, SPHKAP, STAG2, STAT5B, SUFU, TAP2, TBX3, TELO2, TGFBR2, TLR3, TMEM41A, TNFRSF9, TP53, TP63, TRAF3IP2, TRIOBP, TRRAP, TSLIG3A, USE1, ZNF750
Column: 41598_2022_14240_MOESM2_ESM.xls-maf-gene
Caption: immune evasion, which are further referred to as “immune genes” (see “Methods” and Table **S1**)  Supplementary Information 2

Genes (163): ADAM29, ADAMTS18, ADGRB3, AJUBA, AKT1, AKT2, ALOX12B, ALOX15B, APOB, ARID1A, ARID2, ARL14EP, ATF1, AURKA, B2M, BCORL1, BRAF, BTBD2, CALR, CANX, CASP8, CCND1, CD274, CD40, CD80, CD86, CDH1, CDKN2A, COQ5, CR2, CREBBP, CSNK2B, CTCF, CUL3, CUX1, DHX36, DICER1, EGFR, EIF1, EMC2, EPHA2, ERAP1, ERAP2, ERBB2, ERBB3, ERBB4, EZH2, FAS, FAT1, FAT4, FBXW7, FES, FEZ2, FGFR1, FGFR2, FGFR3, FLG2, GNA11, GNAQ, GRHPR, GRIN2A, GRM3, HLA-A, HLA-B, HLA-C, HLA-DPA1, HLA-DPB1, HLA-DQA1, HLA-DQB1, HLA-DRA, HLA-DRB1, HLA-DRB5, HRAS, IL15RA, IL17RA, INO80B, IRF6, IRS4, KCNH5, KEAP1, KMT2A, KMT2C, KMT2D, KRAS, LAG3, LATS1, MAP2K1, MAP2K2, MET, MIS12, MITF, MTOR, MUC17, MYO1E, NDUFA5, NF1, NFE2L2, NFKBIE, NFKBIZ, NOS2, NOTCH1, NOTCH2, NOTCH3, NOTCH4, NRAS, NSD1, OSMR, PCED1B, PDCD1LG2, PIGR, PIK3CA, PIK3R2, PIP5K1A, PLCB1, POLR2H, PPP1R3A, PPP6C, PREX2, PSD4, PSMB10, PSMB8, PSMD9, PTCH1, PTEN, PTK6, PTPRT, RAC1, RB1, RBM10, RBX1, RPS23, SALL1, SALL4, SCN11A, SCN1A, SEPHS1, SETD2, SFRP4, SMAD4, SMO, SOX2, SPHKAP, STAG2, STAT5B, SUFU, TAP1, TAP2, TAPBP, TBX3, TELO2, TGFBR2, TLR3, TMEM41A, TNFRSF9, TP53, TP63, TRAF3IP2, TRIOBP, TRRAP, TSLIG3A, USE1, ZC3H12A, ZNF750
Column: 41598_2022_14240_MOESM2_ESM.xls-selection_skin-gene; 41598_2022_14240_MOESM2_ESM.xls-selection_oral-gene
Caption: immune evasion, which are further referred to as “immune genes” (see “Methods” and Table **S1**)  Supplementary Information 2

Paper: PMC9209481
